Paper: PMC9764130
Source: Rummagene, which extracts columns of genes from supplementary tables. Genes are given as human symbols even where the study used another organism, and not in the table's order.

Column: mmc1.pdf-0-TRAF6
Caption: Multimedia component 1
Genes (14): IRAK1 IRAK4 IRF3 MAPK8 MYD88 NFATC2 NFKB1 PLCG2 RAF1 RELA TGFB1 TLR4 TNF TRAF3
